Paper: PMC11061611 (part 9 of 10)
Source: Rummagene, which extracts columns of genes from supplementary tables. Genes are given as human symbols even where the study used another organism, and not in the table's order.

Column: cd-23-0857_table_s4_suppst4.xlsx-Stromal_F2-pS10_FU2_shared
Genes (99): SPNS2 RPS3 SELP MCUB CCL14 SNCG RPL17 SPHK1 TGFBR2 NPC2 LHX6 IL33 TNFRSF6B MRTFB RAI14 JAM2 PLA1A HAPLN3 MMRN1 ZNF385D PRCP HLA-DQA1 PLEKHA7 ICAM1 LRATD2 RPL36A CNTNAP3B RPL37 RPL26 VWF RPL34 TSPAN7 KLHL3 TPD52L1 HLA-DRB5 HLA-DPA1 RPS14 ADGRG6 CPXM2 UGCG RALGAPA2 STAB1 OLFM1 ARL4A ECSCR CDC42EP3 RPS18 RELL1 PIM3 PTAFR RPL3 DUSP23 PKP4 TLL1 RPLP0 HLA-DMA RPS2 SEMA6A RPS8 RPL32 RPS19 CLDN5 COTL1 CD74 MEOX1 TPT1 CDKN3 SNCA CSF2RB RPS28 HLA-DQA2 MCTP1 CCL23 CARMIL1 LEF1 RPS6 SDCBP DOC2B HLA-DRA CCDC69 MADCAM1 RAB3C CNKSR3 TGFBR3 RASA4 BACE2 SPARCL1 EEF1B2 TMEM273 MYRIP HLA-DRB1 FAM171A1 EVA1C CFI NCOA7 EPB41L3 ACKR1 ADM5 SELE

Column: cd-23-0857_table_s4_suppst4.xlsx-Stromal_F2-pS11_FU2_shared_collagen
Genes (82): SEZ6L2 CFB SERPINH1 FBN1 PCOLCE FTH1 TRIM58 LY6E NETO1 WNT2 WNT7B CPZ CTSB GAS1 CPXM1 MMP14 MMP13 ALDH1L2 FBLN2 STRA6 SLC2A5 GPR65 COL5A2 COL6A1 OLFML2B CDX1 RFLNA COL1A2 COL3A1 COL6A3 CRABP2 CCN4 CD248 CTHRC1 COL5A3 FAM20A CTSK TMEM244 LRRC15 ASPG COL12A1 BMP1 MRC2 CCN5 ISLR FDCSP PRRX1 COL1A1 ADAMTS2 RCN3 TNC C1QTNF6 HMCN1 LUM BGN MME AEBP1 TEKTIP1 MFAP2 METRNL MYT1 CA12 SLC4A1 PTGFR GDF5 THBS2 APBB1IP CHI3L2 OLFM2 GLDN ADAM12 MMP2 GREM1 CYP19A1 COL5A1 COL7A1 VCAN STEAP1 CERCAM SORCS2 CSMD2 SULF2

Column: cd-23-0857_table_s4_suppst4.xlsx-Stromal_F2-pS12_FU2_shared
Genes (97): EMILIN1 CFD PLOD2 LAMA2 IL6ST PTGDS ALDH1A3 PLPP3 CYGB FBLN5 NR2F1 ADAM28 TFPI2 KITLG SELENOP LUM SPON2 LRP1 VCAM1 GFRA1 HSD11B1 ADH1B CCL2 BASP1 CLMP MFAP4 TFPI DCN TCF21 ABCA8 RARRES2 PTGES ABCA6 HAAO ITGB8 HTRA3 FBLN1 BARX1 LSAMP QSOX1 DKK3 C1S ZEB2 CHL1 LTBP4 NDN ACP5 SCARB2 FGFR4 EFEMP1 PLTP SERPING1 PID1 HSPB6 TNFAIP6 SERPINF1 LTBP2 PMP22 PTN ECM1 COL6A5 CREG1 COL14A1 FMOD PLXDC2 PAMR1 PITX1 INAFM1 SRPX CYBRD1 CDH11 SVEP1 FIBIN CCL11 TMEM176A WNT2B NDNF MAMDC2 TNXB CFH PLEKHA5 MMP23B APOE GGT5 CLEC11A CTSC EPHA7 TSPAN2 PTGER4 IL15RA FGF7 SMPDL3A FHL2 CD302 KCNS2 FGFR2 TMEM176B

Column: cd-23-0857_table_s4_suppst4.xlsx-Stromal_F2-contaminant_2
Genes (82): ST6GALNAC5 CCN1 CXCL1 ENC1 IGFBP5 BHLHE40 SAA4 FLNA PRR9 IL7R CST1 TMEM158 LSAMP TNS3 DUOX2 GNAL TMEM119 PDLIM3 FNDC1 C3 SERPINE2 CD82 ELN INHBA NNMT CCN2 DUOXA2 IDO1 ALDH1B1 PHLDA1 TNFSF11 FSTL5 SELENOM LGALS9C DEFB1 SAA1 MGST1 FUT3 SAA2 KLK14 CLIC3 APOB NBPF3 SULF1 FBXW10 CD24 GLRB PCSK7 TNFSF15 BMP7 CXCL14 RDH12 ATP10B IL17C WNT10A SPRR2D KLF2 TAC3 CFB LILRB4 CAMSAP3 ADGRE1 RARRES2 TMEM178B INSYN2B CTSK CHI3L1 GDF15 PSTPIP1 HIC1 FHL2 BICDL1 HS3ST3A1 CXCL2 MYBPC3 TLCD1 RHOB SLC12A8 PDPN VWA3B RAMP1 IDO2

Column: cd-23-0857_table_s4_suppst4.xlsx-Stromal_F2-contaminant_3
Genes (69): DIRAS1 PRAME PAK6 SLC1A3 VIT SPINT2 FABP7 TRIM17 PSG9 PAX3 EZHIP CLDN10 LHX4 MYLK3 WNT7A KRT8 TMEM179 POTEI PSG1 L1TD1 ANKRD1 PTPRF GPRIN2 TMPRSS2 PADI2 ALPP DACT2 GPRC5A TRPV6 FGFBP1 ST14 NPPB LARGE2 UGT3A1 LIN28B TMPRSS3 CSF2RA ANO4 MAGEA9B CLDN3 PRSS8 OR56A3 MYO18B NCMAP CRYBG2 PSG5 ESRP1 KHDC1L DCDC2 GALNT13 SLC15A2 KRT18 KSR2 MSLN CLDN6 TMEM52B PSG4 STMND1 ACKR5 SIGLEC6 NUP210 OLR1 UPK1B EPPK1 LAMA1 XAGE2 DSC2 SLC18A3 ITGB6

Column: cd-23-0857_table_s4_suppst4.xlsx-Stromal_F2-pS15_FU2_shared
Genes (99): SH3BGRL3 UPP1 HECW2 COL15A1 COTL1 RFLNB SHROOM4 GNG11 CALM1 ROBO4 COLGALT1 SPARC MRPL17 DBN1 IL32 MCAM CD276 NID2 SOX18 FKBP1A ACTG1 DIPK2B CD93 PXDN DYSF PCDH12 TSPAN15 CSTB ZYX BDKRB2 CDH5 APLNR TIPE1 TNFRSF4 IVNS1ABP GMFG GNAI2 PRCP FHOD1 PFN1 CCDC85B TP53I11 PGF ARHGAP18 LMNA ADAMTS7 CLIC1 SERPINH1 LXN FMNL3 UBTD1 BCL6B COL4A1 FSCN1 SEMA3F RASGRP3 LAPTM5 RGS3 PLXNA2 ACVRL1 ITIH5 VASP PLXND1 APLN PECAM1 HSPG2 PNP C1orf54 PALD1 AFAP1L1 CCND1 ITGA5 DOCK6 MYL12A KDR ODC1 JUP RALA VWA1 EIF4EBP1 CDH13 ENG GABRD MLEC PRSS23 ITGA6 SPRY4 CFL1 ANXA2 VWF CA2 FLT4 PDGFB GPR4 MAP4K4 JCAD COL4A2 NRP1 MYL12B

Column: cd-23-0857_table_s4_suppst4.xlsx-Stromal_F2-contaminant_4
Genes (80): LCP1 IFIT3 SPN PTPRCAP ZC3H12D HKDC1 SLIT3 GBP4 ARHGAP30 THEMIS2 LTB CD96 LCK CD6 CD7 CD5 CD27 GBP1 GOLGA7B FCGR1A RHOH PTPRC ASDURF F5 SSRP1 SPOCK2 FYB1 CSAG3 CCR7 KLHDC7B NCKAP1L ETV7 ACAP1 WAS APOBR GBP5 ACSM6 PRKCB ITGB2 DEF6 TC2N OR2I1 TBC1D10C RSAD2 KLRB1 KCNIP4 ARTN ZAP70 IL2RG EPB41 CD52 CORO1A ECEL1 TRAF3IP3 SOCS1 CD37 DOK2 SLC51A IKZF3 IKZF1 IDO1 CD48 SELL OR52N4 ZNF831 TNFSF13B DDX60 GPR183 GZMM UBD OSM ISG15 FAAH2 CD3E LIME1 DOCK2 IL2RA GRP CARD11 GPAT2

Column: cd-23-0857_table_s4_suppst4.xlsx-Stromal_F2-pS17_FU2_shared_MHCII
Genes (99): RDX AVPR2 HLA-DMA PLVAP IGFBP4 MCF2L IFI44L SNX3 CD320 PLPP1 ITM2B HLA-DRB5 DDIT4 NOTCH4 RAMP2 PTPRB HLA-B SCARB1 SPTBN1 MMRN2 HLA-DQB1 LMO2 LDB2 KANK3 CYSLTR1 PDE2A GIMAP8 CLEC14A HLA-DQA1 GNG11 CTSH CD34 GIMAP4 CYYR1 CAVIN2 GAS6 HLA-DRB1 NFIB PKP4 SLCO2A1 HLA-E FABP5 ID2 ASS1 A2M HLA-DPA1 FAM167B HLA-C VAMP5 RAMP3 IFITM1 PSMB9 TMEM204 STOM ABI3 GSN EFNA1 CFAP20 EGFL7 GRB10 FLT1 PITPNC1 KDR TM4SF18 HEXIM1 TSC22D1 HLA-DPB1 TXNIP GIMAP7 RNASE1 ITM2A ETS1 AQP1 UBE2L6 TACC1 TMEM88 CA4 EXOC3L2 GIMAP6 GIMAP1 ARHGAP29 B2M IFI27 GIMAP5 EHD4 EMCN PSMB8 RGCC PPP1R16B LPAR6 BTNL9 RBP7 NOSTRIN ESAM CD74 TGFBR2 FAM107A HLA-DRA CYB5A

Column: cd-23-0857_table_s4_suppst4.xlsx-Stromal_F2-pS18_FU2_shareed
Genes (97): COX4I2 CASQ2 SLC38A11 MYLK TAGLN SLIT3 RASL12 SYTL2 ADIRF ACTA2 ID4 RGS7BP HEY2 EFHD1 MFGE8 MUSTN1 FOXS1 SYNM ATP1A2 FHL5 ISYNA1 MAP3K7CL NFASC SMOC2 UBA2 MYL9 SERPINI1 HIGD1B RGS5 MOCS1 WFDC1 SYNPO2 NR2F2 FRK OR51E1 GUCY1A2 ARHGAP10 EDNRA NTN4 RASL11A PDLIM5 PPP1R14A S1PR5 KLHL23 CALD1 HOPX NRIP2 KCNA5 GUCY1B1 DBNDD2 CNNM2 HRC PIP5K1B CSRP2 CDH6 LMOD1 ITGA7 SCTR GPBAR1 FLNA LHFPL6 PDE5A DGKG C20orf202 ADAP2 CSPG4 KCNMB1 C1QTNF1 COXFA4L2 NOTCH3 SEPTIN4 INPP4B TNS1 RTN4RL2 FRZB TMEM108 PDE3A CSAG1 MYH11 TPM1 MAP3K20 ITGA4 NPY1R S1PR3 NET1 CPE SOD3 P2RX3 RCAN2 SLC25A4 LBH TINAGL1 PLCE1 TBX2 CAMK2N1 ATP1B2 A4GNT

Column: cd-23-0857_table_s4_suppst4.xlsx-Stromal_normal-pS1_N
Genes (95): SOCS3 BTG2 HSPA8 SEMA4A CCNL1 MAFF CEBPB SLC2A3 HSPB1 ADM ZC3H12A EIF1 BTG1 DNAJA1 PHLDA1 PDE4C HERPUD1 DNAJB4 HSPE1 HOOK2 PPP1R15A BRD2 UBB KLF2 CD83 PLK2 RHOB TUBB4B IER3 PPP1R10 ADAMTS1 HSPH1 DNAJA4 SERTAD1 EGR3 JUNB HSP90AB1 EGR1 HEXIM1 IER2 H2AX RSRP1 HES1 C11orf96 DDX3X H3-3B JUN CDKN1A EGR2 CSRNP1 CKS2 CCN1 GADD45B KLF4 MYC FUS NR4A3 NFKBIZ ZFP36L1 ING1 FOS ARL6IP1 HSPA1A NFKBIA DLL1 ZFP36 NR4A1 TNFRSF10D SNAI1 DDIT3 DUSP5 DNAJB1 UBC UBE2S HSP90AA1 IER5L MCL1 ICAM1 IRF1 DUSP1 IER5 HSPD1 SRSF3 ZFAND2A ZC3HAV1 BAG3 CITED2 HSPA1B JUND EIF4A3 H2AZ1 ATF3 CEBPD SAP18 FOSB

Column: cd-23-0857_table_s4_suppst4.xlsx-Stromal_normal-pS2_N
Genes (97): POSTN PLAU LOXL2 LAMB1 F3 OTULINL LRP4 AEBP1 TGFBI WNT5A APOC1 COL1A1 NID1 FOXF1 PROM1 BMP5 IGFBP3 ANGPTL6 SCUBE1 NOVA1 LAMC3 TRPA1 BSG C1QL1 MFGE8 PAPLN PDGFRA PRSS12 TMEM119 MCTP2 NDST4 PTPRE TMEM176B CTSB NRG1 TSPAN33 ANTXR1 COL3A1 FBN2 COL1A2 VEGFA SCPEP1 PTCH1 PCOLCE CYGB LAMC1 CXCL14 AGT MMP2 NUDT4 ABCC4 EDIL3 SPON1 ITM2C PDGFD PCDH18 ENPP6 INSC COL4A6 SEMA4D ECM1 ENHO COL5A1 RGS10 PLAT CRISPLD2 WFDC1 PXDN LTBP1 FAM135B CIB2 HHIP NPTN NEO1 TBXAS1 LHFPL6 NSG1 CTSD BMP7 HSD17B2 COL4A5 ARHGAP28 FKBP10 BMP2 EMILIN1 COL6A1 GFRA1 DIO2 SLITRK6 PTGS1 PIEZO2 NBL1 EMID1 LGALS3BP IL7R VCAN SDC2

Column: cd-23-0857_table_s4_suppst4.xlsx-Stromal_normal-pS3_N
Genes (100): HSPG2 TM4SF18 CCDC85B IGFBP7 RBP7 HLA-DMA CD34 B2M SEC14L1 PTMA RAMP2 CYYR1 MYL12A EXOC3L2 GNAI2 ARHGAP29 EMCN ROBO4 ESAM ITM2A HLA-DRB5 CAV1 ITM2B KDR NOTCH4 CA4 CLIC1 ECSCR ENG HLA-DRA VAMP5 NHERF2 HLA-C CALM1 NQO1 SELENOW PODXL EHD4 FKBP1A CD74 TMSB10 DUSP6 FABP5 ABI3 TXNIP CAVIN2 HLA-A SOX18 SLC14A1 SLCO2A1 TGFBR2 TMEM204 CDH5 ARHGDIB NPDC1 EGFL7 VWA1 FAM167B CTSH CDC37 ACE HLA-B MMRN2 HLA-DPB1 CLEC14A NDUFA12 BTNL9 IFI27 EFNA1 CD36 HLA-E IFITM1 SRGN CD320 RGCC MGLL GIMAP7 GIMAP6 KANK3 S100A16 HLA-DRB1 LMO2 PECAM1 GIMAP4 TMEM88 RAMP3 ETS1 RNASE1 MLEC GNG11 SPARCL1 PRSS23 RBP5 IGFBP4 GIMAP5 CRIP2 PSMB9 PLVAP HLA-DPA1 GUK1

Column: cd-23-0857_table_s4_suppst4.xlsx-Stromal_normal-pS4_N
Genes (92): GSN SEMA3C TNXB CDON FBLN2 SFRP2 C16orf89 FOLH1 PI16 ADAMTS16 CD248 SLITRK3 CILP APBB1IP GAS1 SLPI COL14A1 EPS8L2 LMX1A PLTP AADACL2 MFAP5 CGREF1 FN1 ADH1B CADM3 THBS2 PDGFRL PCOLCE2 CPZ TIMP2 UCHL1 CCDC80 FAM133A C17orf58 GPNMB SPSB4 XPNPEP2 VIT GRIK1 WNT10B CFD FBLN1 ITGBL1 PRELP MEDAG FSTL1 CD55 PTHLH CPVL C1QTNF3 OSR2 CERCAM AKR1C2 CD99 SHISA6 CLU FBN1 SHISA3 IGFBP6 IL18 OGN IGSF10 FAM180B SGCG AOX1 SLIT3 CACNG4 GPC3 MGP KRT24 F10 WIF1 SERPINF1 CLEC3B ZNF385B MATN4 CST3 VEGFD CHRDL1 LVRN CCN5 PLAC9 DCN KERA HSPB6 RSPO3 COL1A2 SFRP1 SCARA5 MGST1 PPIC

Column: cd-23-0857_table_s4_suppst4.xlsx-Stromal_normal-pS5_N
Genes (96): MYO3A SNCG SELENOM KCNMA1 KCNAB1 PCSK7 SLC7A2 TINAGL1 FOXS1 NOTCH3 TPM2 MYL9 PPP1R1A MYL6 CSRP2 PPP1R12B HES4 SORBS2 ACTG2 NRIP2 HCFC1R1 DMPK DGKG CAVIN3 SERPINI1 JPH2 DSTN LDB3 MCAM PLN CDH6 SBSPON FRZB LGR6 NRGN PHLDA2 ACAN ISYNA1 RBPMS2 CASQ2 CLMN LMOD1 MAP3K20 CTXN1 NTRK2 SPEG ASB10 PDE3A SLC2A4 COXFA4L2 GPR20 DUSP26 ADIRF NTRK3 ZFHX3 CAP2 IL17B CRIP1 TAGLN TPM1 MAP3K7CL MUSTN1 KCNA5 FLNA ITGA7 C1QTNF1 MYOCD NET1 CNN1 ARHGEF10L RCAN2 ECRG4 CSRP1 HSPB7 PGAM2 FABP3 SEPTIN5 EFHD1 SUSD5 CKMT2 PCP4L1 MYLK WTIP ACTA2 PDGFA MYOM1 NFASC LBH KCNMB1 RERGL DBNDD2 GPRC5C MYH11 RYR2 DGKB RASGRP2

Column: cd-23-0857_table_s4_suppst4.xlsx-Stromal_normal-pS6_N
Genes (76): AP1M2 H3C2 CLDN4 DEPDC1B HJURP H1-3 RBM47 PIK3C2G CA14 PRR15L H3C8 OCM2 GPR32 ANXA9 KIF11 TRIM54 S100A14 H3C3 FABP1 RAD51AP1 EPCAM LGALS4 USH1C HNF1A H4C3 GTSE1 TTBK1 PBK REG1A MKI67 ATP13A5 TROAP PIGR AADAC TSPAN8 CCL25 AGR2 KRT8 PHGR1 CHRNA7 C11orf97 H2AC13 SHH CDH17 KRT19 ONECUT2 DMBT1 MYBL2 BCL11A SHD ESRP1 A1CF SGPP2 CENPA ITGB6 ATP2C2 PCLAF CRB3 STX19 AMN E2F8 HMMR REG4 FBXO40 CCDC196 FUT9 H1-5 SGMS2 MYO1A ESPL1 CHST8 HNF1B CENPM OLFM4 CLDN3 SLC17A4

Column: cd-23-0857_table_s4_suppst4.xlsx-Stromal_normal-pS7_N
Genes (88): LGI4 B4GALT6 SCARA3 FOXD3 ZNF536 RETREG1 SEMA3B CDH2 TMEM71 CD9 EGFL8 CAB39L STK32A GPR155 RASGEF1C CDH19 NGFR MGAT4C WNT6 PMEPA1 NRXN3 LRRTM1 PMP22 FXYD3 SCN9A ENTPD2 KCNMB4 IQGAP2 COL9A3 SHC4 PLEKHB1 SHISA9 ANK3 SCD NTM NRXN1 ART3 MAL SFRP5 MYOT CADM2 KCNH8 S100A1 ADGRB3 PTPRZ1 FGFBP2 NKAIN3 SCN7A HAND2 ST6GALNAC2 TRIM58 COL28A1 GRIK3 SOX2 SAMHD1 PCSK2 FXYD1 S100B GFRA3 ARHGAP15 XKR4 ERBB3 PLP1 PCDH20 GPM6B GRIK2 RASSF4 COL21A1 PDGFA MIA SMIM5 AKAP19 CRYAB TUBB2B HEPACAM SOX10 OR3A2 ASPA SNCA CADM4 TTYH1 MPZ KIRREL3 ALDH1A1 PRIMA1 CMTM5 PRNP L1CAM

Column: cd-23-0857_table_s4_suppst4.xlsx-Stromal_normal-pS8_N
Genes (74): TOX MMP10 ADGRL3 NPAS3 MATN3 ADAMTS8 SYN3 DIPK1A RORA GADD45G VSTM2A BICC1 SLC35F3 CDH11 TIMP3 RCSD1 BNC2 TSHZ3 LTBP2 MMP3 LRP1 SLC9A9 MACROD2 SLIT2 ZNF804A SDK1 LSP1 SNTB1 FSIP1 APOD DPT ITGA11 COL4A5 HACD4 SGCD ABI3BP LAMA4 DAB1 GPC6 MMP1 HSPA2 PCSK6 LRRC15 AMPD3 OLR1 NAALADL2 CCN2 BMPR1B NEGR1 COL9A1 FFAR4 PRKG1 PDGFC EPB41L2 CCDC102B CPM SULF1 TSHZ2 MAMDC2 IGFBP5 PTPRT DLG2 PDZRN3 PTGIS BMP4 CPED1 FAT3 PDGFRA ADAM19 MGAT5 NKIRAS1 CCDC200 SOX6 RBP4

Column: cd-23-0857_table_s4_suppst4.xlsx-Stromal_normal-pS9_N
Genes (73): MCTP1 SSTR1 FUT8 LTC4S PCSK5 NDRG4 GIMAP1 SCNN1B KCNN4 JAG1 DPP6 TAGLN2 ANXA3 HEY2 TMEM100 RASL10A TRIM50 MET ARL15 ADRA2C PDCD4 GLUL SAT1 OCIAD2 ARHGAP4 COX5A SSUH2 ICAM2 THSD7A SPECC1 SRGN PLLP HEY1 JAG2 NOS1 NEBL MAST4 MUC19 NLRP9 CFAP36 GJA4 CYSTM1 GUCA1C DIPK1B FBLN2 MECOM ASS1 IRF6 CLDN5 PRDM16 SEMA3G KCTD12 ANXA10 EDN1 GJA5 ATP13A3 TM4SF1 CKB SRP14 GATA6 PLCB4 GCNT1 CLIC3 ATP2A3 SOX17 ALPL DHH GLYATL2 FRMD1 EFNB2 FGF18 SULF1 SERPINE2

Column: cd-23-0857_table_s4_suppst4.xlsx-Stromal_normal-pS10_N
Genes (97): EPHA7 HAAO EFEMP1 C3 INAFM1 PITX1 SRPX SVEP1 ZFP36L2 RARRES2 PMP22 PDLIM3 CD302 LRP1 ZEB2 PTGER1 TMEM176A TFPI ADH1B CFD COL5A2 RPS12 HAPLN1 NDN RPS4X VCAM1 CTSC CFH CD44 C1S CCL2 MMP23B SEMA3D S100A6 DCN FHL2 PROCR SERPINF1 ELN SMPDL3A NR2F1 C1R SOD3 MFAP4 APOE SELENOP FGFR2 ALDH1A3 CD63 GGT5 FBLN1 FTH1 ABCA6 THY1 MOXD1 CTSK PTN PID1 SERPING1 EFEMP2 RPLP0 TMSB4X LTBP4 LUM SELENOM TCF21 SPON2 PLTP CLEC11A CCL11 EMILIN1 IL34 FIBIN COL14A1 FTL ABCA8 QSOX1 COL6A5 TMEM176B PLOD2 DKK3 PRKAR2B ADAMTS2 TNXB TAC3 MUSK FGF7 C2 SGCE ADAM28 TNFSF13B COL16A1 CXCL1 PTGDS FBLN5 FHL1 CD81

Column: cd-23-0857_table_s4_suppst4.xlsx-Stromal_normal-pS11_N
Genes (66): LDB2 RARB PLEKHG1 PTPRB GNAQ ANO2 SLC10A1 SLC26A3 LRMDA VAV3 NOSTRIN CTNNB1 CALCRL DHFR ESR2 NRP1 RASGEF1B GALNT18 SLC25A25 ELMO1 RBMS3 ERG PDE1C LINGO1 RAPGEF4 DLC1 HERC1 PTPRM PKP4 PRKCH CD36 SPC25 KIAA1671 MAGI1 RB1 LRRC23 PLCB1 ZNF704 TRIO MYRIP PALM2AKAP2 NFIB APBB2 ERCC1 TBC1D5 MEIS2 DOCK4 MAML3 PITPNC1 EBF1 FLT1 ARHGAP26 KCNQ1 RASAL2 SPTBN1 MACF1 ST6GALNAC3 PTPRG RAPGEF2 MARK4 TACC1 ITGA1 TTC28 SPTAN1 MEF2A KAT6A

Column: cd-23-0857_table_s4_suppst4.xlsx-Stromal_normal-pS12_N
Genes (88): CLDN5 FXYD5 TNFRSF6B PIM3 STAB1 RPS18 PTAFR PLEKHA7 SEMA6A CCL23 DOC2B ECSCR PLCXD3 CSF2RB TIAM1 NR2F2 TESC C2CD4B ARL4A ZNF385D ITGB4 FLRT2 RPS3 MEOX2 TSPAN7 SELE PRCP GPM6A PKHD1L1 LYVE1 CLU SELP HAPLN3 LHX6 RELN CCL14 MMRN1 RPS6 TLL1 CCSER1 PTPN5 SNTG2 TBX1 MEOX1 NALF1 NPC2 CIMIP2C DENND2D ADM5 ACKR1 TNFRSF11A OLFM1 TMEM178B TPD52L1 PROX1 PRXL2A CPXM2 CLDN15 ASRGL1 FAM171A1 IL33 DIPK2B TPO CCL21 RPL26 CD177 CTHRC1 APLNR HLA-DQA1 DAPK1 ACTN1 CPE MARVELD2 LRG1 RALGAPA2 SLAMF1 SPHK1 VEGFC MADCAM1 DUSP23 RAB3C TACR1 SYT15 SYN2 LPCAT4 TGM2 ARL4C ADGRG6

Column: cd-23-0857_table_s4_suppst4.xlsx-T_B-pT1_B_shared_translation
Genes (97): RPS15A EEF1B2 NACA RPL13A RPL12 RPS8 RPS2 RPL14 RPL3 RPL26 RPL10A ICAM2 RPS3 RPS13 RPL28 RPL35 RPS7 RPS9 RPL39 RACK1 RPL15 RPL7A RPS18 RPS27A CD55 S1PR1 RPL37A RPL32 SELL RPL36A RPL31 RPL23A RPL17 RPSA RPL21 RPL37 KLF3 RPL11 NOP53 RPS27 RPL18A FXYD5 RPS29 RPL38 RPL36 CCR7 RPL27 FTH1 RPS5 RPS23 KLF2 RPS6 RPL5 IL7R LEF1 RPS24 RPL34 RPL10 RPLP1 RPS16 UBA52 RPL22 RPS3A RPL29 EEF1D RPL7 RPL13 FAU RPL24 RPL27A RPL4 RPL9 RPL8 RPL6 TOMM7 RPS4Y1 RPS14 RPLP0 RPS19 TCF7 RPS25 RPS12 RPL41 RPS4X TPT1 RPS15 PABPC1 EEF1G RPLP2 RPL18 RPS28 RPL35A RPL30 RPL19 PFDN5 RPS21 EEF1A1

Column: cd-23-0857_table_s4_suppst4.xlsx-T_B-pT2_B_shared
Genes (98): FMNL1 DUSP5 LAYN CORO1A SMC1A EVL ZNF683 GNAI2 PLEKHA2 AHI1 MAP2K2 CD52 BCAS4 PFKFB3 AKNA GYPC USP11 RPS4X DAPK2 AKAP5 PDE3B HLA-DPB1 CD7 GSPT1 PDE7A BEND4 IDH2 SLC7A5 HLA-B CLIC3 HNRNPUL1 DBN1 ARHGEF1 HLA-DQB1 DUSP4 INPP5D VCAM1 VPS37B METRNL BCL2L11 TENT5C TOX2 HCST PRKCH LCK COTL1 CCL5 SH3BGRL3 HLA-A LSP1 GLCCI1 ITM2A SCUBE1 TESC PREX1 FYN HLA-DRB1 PTPN22 EEF2 GNAS HLA-C IKZF3 CREM CD8B CD8A ATP8A1 MYH9 FOSL2 CBLB TMIGD2 FLNA PRKX SEPTIN9 PPP1R16B ALOX5AP ASB2 MYO9B SLC1A4 ITGAE NAP1L4 NR3C1 RBM38 CD3D SPTAN1 ACTN4 ABHD17A IL21R MXD4 SLA2 AKAP13 PPP6R1 PECAM1 PLAAT4 TLN1 BCAR3 EIF3F MYO7A MSN

Column: cd-23-0857_table_s4_suppst4.xlsx-T_B-pT3_B_shared_histone
Genes (99): H2AX H4C6 CDK1 DHFR MCM10 MCM4 DNMT1 FOXM1 RBBP8 CLSPN SIVA1 GMNN MCM3 CHAF1A TCF19 EXO1 E2F8 MYBL2 H2BC9 PCLAF FAM111A ATAD5 UBE2T TYMS H1-2 TUBB FBXO5 ZWINT BRCA2 NEIL3 CDC25A H1-3 NCAPG2 TUBA1B DYNC2I2 H2AC13 CDC6 ATAD2 SAC3D1 CDT1 NSD2 BRCA1 GGH H2AC12 SMC1A ASF1B RAD51 NCAPH FAM111B H3C4 TMEM106C H2AC21 RAD54L CENPU SMC2 DNAJC9 RRM1 KIF11 MCM7 CCNA2 DEK CDCA5 H3C2 ORC6 H1-5 NUSAP1 PKMYT1 STMN1 CENPM ZNF367 H2AC16 RRM2 ESCO2 H1-4 FANCI MELK HELLS TMPO FEN1 TIMELESS DUT E2F2 STIL TK1 CARHSP1 LIG1 EZH2 DTL PCNA KIFC1 NCAPG SLBP RAD51AP1 MKI67 UHRF1 H4C3 CDC45 H3C3 SPC25

Column: cd-23-0857_table_s4_suppst4.xlsx-T_B-pT4_B_shared_HSP
Genes (98): SPINDOC IL7R ST13 TXNIP SOD1 NUFIP2 TAGAP KLF6 DNAJA4 HSPA1B ZC3H12A AHSA1 EGR1 CCT6A SUGT1 NGRN CCT4 CLK1 NKRF RSRC2 HSPA6 ZFAND2A IER3 DEDD2 HSPB1 AHR MAT2A RSRP1 GPBP1 ARGLU1 ABHD3 DOK2 MUC12 TCP1 CCT3 GIMAP7 FKBP4 ANKRD37 TIFA HSPA8 SLC5A3 HSPA4 ZC3HAV1 MRPL18 DNAJB4 PPP1R10 DUSP1 TGIF1 ATF3 DNAJB6 JUN HSP90AB1 CCT2 NABP1 PTGES3 HSPE1 TAF7 DDX5 PMAIP1 DYNLL1 EIF4A2 NAA16 HSP90AA1 IER5 SERPINH1 EIF5 HSPA1A DNAJA1 NUDC HSPH1 MOB3A XBP1 BAG3 CD69 UBC STIP1 PPID CHORDC1 PPP1R15A HSPD1 RGS2 DNAJB1 RGS16 TNFAIP8 CGAS TMEM79 UBB TNFSF14 NR4A1 CDC42EP3 LRIF1 USPL1 CCT5 ZFP36L1 ZNF267 PPP1R2 CACYBP CKS2

Column: cd-23-0857_table_s4_suppst4.xlsx-T_B-contaminant
Genes (72): NDST3 FBXO43 IGF1R RAPGEF5 SNTG2 CD99 DNTT BEND5 EBF1 SKA3 DKK1 RAG2 GXYLT2 PFKFB2 CTF1 STMN1 FN1 NEK5 MTSS2 AEBP1 CYYR1 ZDHHC15 BAHCC1 CDKL5 TMEM158 RNFT2 TFEC TFPI GAS2 SCN3A ITSN1 PON1 TSPAN7 JADE3 TCF7L2 GCNT2 CCDC88A TLR9 NOG PARD3B MCTP1 STS CD1E UGT3A2 SYK UMODL1 PIEZO2 BCL11A FBN1 VCAN PTPN20 CHRDL1 ID1 TSC22D1 EPDR1 CD1C PCBP3 DAPK1 MME MYB CD1B SLC25A29 PTCRA FAM3B HRK TFDP2 GPR160 DPPA4 NREP SLC43A2 CHI3L2 GUCY1B1

Column: cd-23-0857_table_s4_suppst4.xlsx-T_B-contaminant_1
Genes (82): IFI30 CD40 TVP23A MGLL CCL19 SLC1A2 ARL14 TFPI PLA1A NRP2 ALDH1B1 GSN FSCN1 SLC7A11 IER3 TMEM176B TBC1D9 IDO1 HLA-DRA CCDC68 CFAP20DC MIA GBGT1 GLUD2 NOSTRIN ICAM4 SYNGR2 TAMALIN MARCKS EBF1 CSTA ALDH2 PSD3 CKB IRAK3 IL6 CCL22 CIMAP2 COXFA4L3 GPR157 ICAM5 CIMAP1B FLT3 RASSF4 HCK GPC5 EBI3 FOXD4L1 DEPP1 TMEM120A ST3GAL6 BASP1 NDST1 NEURL3 TXN NECTIN2 CSF2RA TBC1D12 SLC2A6 LAD1 SPECC1 LIMCH1 RAB13 RAMP1 RAB31 UPB1 DSG2 TNFAIP6 UBD HLA-DOB CRLF2 LAMP3 TNFAIP2 LPAR1 DLL4 MYCL IGF2BP2 SYTL4 LILRB2 SMC1B ACHE CLIC2

Column: cd-23-0857_table_s4_suppst4.xlsx-T_B-contaminant_2
Genes (88): CSF2 CCL20 KCNMB1 G0S2 GPBAR1 IL1RN SPI1 CCL4 CD276 FAM110B SHC4 FCGR2A IL1B PLEK PIM3 DOCK4 ITGAX HCAR2 RETN ORM1 KYNU SEMA6B IL2RA TMEFF1 RAB31 SLC15A3 CLEC5A TEX14 IL21 SOD2 GZMB IFI30 CD40LG PMP22 HAMP APOBEC3A EREG CCL3L1 S100A8 MAP7D2 MARCO NPHS1 MMP19 PLAU OLR1 TREM1 CLEC4E PLAUR VEGFA INHBA SERPINA1 HAO2 CCL4L2 TIMP1 PTAFR CXCL8 AQP9 CD300E S100A12 HCK HCAR3 PTX3 SIGLEC14 IFNG FCN1 NSUN7 FFAR2 PGLYRP1 LILRB3 VCAN SDC4 CSF3R STEAP4 MCEMP1 TFEC PTGS2 BCL2A1 PROK2 ACOD1 TLR4 MEFV TNS1 IL22 S100A9 PCYT1B HAS1 CCL3 ANPEP

Column: cd-23-0857_table_s4_suppst4.xlsx-T_B-contaminant_3
Genes (80): GSTA2 ZFP42 C6orf132 APOC3 CPN2 ATP6V0D2 DMKN COX7B2 RHOXF2 GRAMD2A MRAP2 KRT18 KRABD1 VCX RAB25 ALDH2 SOX2 NLRP7 NR0B1 PRAME SEMA3C FABP6 APOA2 NAA11 PAGE2 CD24 KRT8 NCAN DNAH3 FGG MAGEA10 ALB CNN3 JUP SULT2A1 APOA1 DUSP9 OBSL1 NR1H4 TRIM50 HOXB13 RTL9 KLF15 CKB FAM133A PEG10 VCX2 MAGEA6 NUPR1 MAGEB17 ALOX15B NPFFR2 FABP3 PRRG1 SUN3 RAC3 THPO DAPL1 RHOBTB3 GPX2 DGKK HSPB2 CADPS2 BANF2 GYG2 KRT19 FGB PDE6A SMTNL2 IGF2BP1 GASK1B MAGEA4 C4BPB TBX18 NMNAT2 SHANK2 PPP1R14A SPMIP5 GSTA1 TSPYL6

Column: cd-23-0857_table_s4_suppst4.xlsx-T_B-pT9_B_shared_proliferation
Genes (100): RAD21 MYL12A SPAG5 NCAPG CENPA RUMY2 NUF2 TPX2 NUSAP1 TUBB KIF15 ASPM PSRC1 KNL1 KPNA2 JPT1 KIF22 HP1BP3 TUBA1B PRR11 ANP32E UBE2C UBALD2 CKS1B KIF18B BUB3 PTTG1 NDC80 HJURP CDC20 DEPDC1 STMN1 TROAP CENPE AURKA KIFC1 ARL6IP1 NEK2 PLK1 ANLN CCNA2 KIF11 BIRC5 SMC4 DCTN3 CDKN3 CKS2 HMGB3 ARHGAP19 CDC25B INCENP KIF2C PIF1 HMGN2 PIMREG SGO1 CIT KIF20B CCNB1 HMGB2 KIF14 AURKB RACGAP1 ACTG1 CEP55 SGO2 CKAP2L KNSTRN CCNB2 MXD3 BUB1 NUCKS1 CALM2 CKAP5 GTSE1 CDCA2 DLGAP5 TUBB4B CDCA8 MAD2L1 NCAPD2 PRC1 ECT2 TTK HMMR UBE2S H2AZ2 KIF23 FOXM1 CDK1 PHF19 CDCA3 SPTBN1 MKI67 TOP2A KIF4A KIF20A CENPF DEPDC1B TUBA1C

Column: cd-23-0857_table_s4_suppst4.xlsx-T_B-pT10_B_shared_innate
Genes (96): LDLRAD4 ATP8B4 STARD3NL AKAP5 ZBTB16 GSTP1 PLPP1 ADGRG3 CRACR2B MPG SPRY1 CSF1 TST SCX S100A13 PRF1 DRAXIN MATK KLRC3 CD7 SLFN13 ID3 KLRC2 PDE4A B3GNT7 KRT81 CTSW FES CTNNB1 SERPINE2 RHOB APOC2 TNFRSF18 FOSL2 SYNGR1 CD151 KIR2DL4 KLRC1 GEM IRF8 ENTPD1 NCR1 FCER1G HOPX LDB2 PIK3R6 CAPG IFITM10 SOST CCNJL TMIGD2 TBXT GRAMD2B DLL1 NCR2 SEC14L1 LYN IRF4 MYO1E GPA33 PTGER1 GZMA CD300C AFAP1L2 CXXC5 ILDR2 TIE1 NCAM1 TYROBP PPP1R9A AREG KRT86 ISYNA1 TXK COL23A1 ADRB1 FNDC4 ZMIZ1 TAL1 GNLY NR4A2 RNF130 LAT2 PLCG2 KLHL23 PRKAR2B IL2RB CD247 SLC16A3 JAG1 SH2D1B CD63 FCRL4 RHOC DENND6B DDIT4

Column: cd-23-0857_table_s4_suppst4.xlsx-T_B-pT11_B_shared_JUN_FOS
Genes (95): IER2 ADGRE5 GPR183 NR4A2 SERTAD1 WDR47 DUSP2 TUBA1A IGFBP3 PIK3R1 EZR CDKN1A METRNL LMNA YBX3 IFNGR1 TIPARP CRIP1 TSC22D3 AREG TSPYL2 RNF19A NR4A3 IDS YPEL5 SERPINB9 AUTS2 KDM6B TNFSF9 NEU1 DUSP8 MCL1 ELL2 RALGAPA1 MYADM ZFP36 BTG2 MIDN KLF6 HIC1 MLF1 DUSP1 NR4A1 SOCS3 SELENOK FOSL2 RASGEF1B PTGER4 CSRNP1 CST7 CCL4 TUBB2A RGCC VPS37B CXCR4 CDK17 CD8A RARA THBS1 ZFP36L2 BTG1 GADD45B TGFB1 CD69 SOCS1 AHNAK TSC22D2 ZNF331 TNFAIP3 SDCBP JUNB PFKFB3 SLC2A3 JUND ANXA1 IVNS1ABP PLCB1 CXCL16 ARL4A EGR1 PER1 FOS SRSF7 ARL4C TUBA4A CD55 PPP1R15A PRNP IFRD1 IER5L PLK3 PRR7 ENC1 FOSB REL

Column: cd-23-0857_table_s4_suppst4.xlsx-T_B-pT12_B_shared_Treg
Genes (96): BIRC3 ZBTB32 ZC2HC1A LY75 TNFRSF4 CORO1B TIGIT MAGEH1 CD59 HS3ST3B1 LAIR2 CADM1 CD27 ARID5B CD7 CD177 GLRX IKZF2 CUL9 IL2RA CCND2 LAPTM4B TNFRSF18 NETO2 IGFLR1 HTATIP2 PKM IL21R GK CTSC COL9A2 DNPH1 LTA CTLA4 EPHX2 CCR8 IL32 FANK1 PRDM1 GCNT1 TNFRSF9 IL1R1 CRADD LFNG SNX9 F5 MAF TNFRSF1B MALT1 CHST7 RTKN2 GNG8 TBC1D8 BATF ACP5 TFRC FOXP3 FLVCR2 TBC1D4 STAM VDR TNFRSF8 DUSP4 CD79B IL1R2 TMPRSS6 HLA-A PIM2 FAS TYMP CFLAR IL2RG SAT1 CD4 EBI3 DUSP16 PMAIP1 LAYN GADD45A ODAPH BEX3 ATP13A3 HLF PTP4A3 ZBTB38 IKZF4 ZC3H12D SYNGR2 GRINA GBP2 PHACTR2 ICOS CLEC7A CAVIN3 SPOCK2 CARD16

Column: cd-23-0857_table_s4_suppst4.xlsx-T_B-pT13_B_shared
Genes (100): PRDX1 MRTO4 RPLP0 VDAC1 MDH2 PSMB6 IMPDH2 NME2 TRAP1 ATP5MC1 PPIA PHB1 CHCHD10 LDHB HMGA1 MRPL3 PKM SDF2L1 TUFM RANBP1 RPL35 RPS17 ATP5F1B C1QBP MRPL12 EIF4A1 SNRPF SLC25A5 STOML2 GINS2 RPL22L1 NHP2 PA2G4 NPM3 SNRPE MIF PRELID1 SNRPD1 FABP5 TPI1 TIMM13 GSTP1 POLD2 SLC25A3 ATP5MC3 YBX1 NUCLEOLIN RPL7 MRPL37 EBNA1BP2 TOMM40 RAN GADD45GIP1 PDCD5 RPS6 CCT5 NDUFAB1 HNRNPD CHCHD2 GAPDH CDK4 PRDX3 CCT7 PSME2 CCT2 MRPS34 TXN COX5A RPL27 RPL8 RPS5 ATIC EIF5A RPS16 PPP1R14B MCM7 RPS2 SERBP1 PGAM1 PSMA6 PPA1 MRPL11 PPIB DCTPP1 PAICS CCT6A ENO1 LDHA CALR PSMA2 AHCY GTF3A SRM PSMA7 NME1 MRPL4 SNRPG NDUFB9 PRMT1 NPM1

Column: cd-23-0857_table_s4_suppst4.xlsx-T_B-pT14_B_shared_activated_MHCII_ISG
Genes (98): C12orf75 PDLIM1 GZMA KIR2DL3 SLC27A2 HLA-DPA1 BTN3A2 HLA-DRB5 B2M PTPRCAP ANXA2 PLSCR1 CCL5 GYG1 LIME1 IFI6 GLIPR2 FCGR3A PLEK GZMK IFITM1 ZNF683 APOBEC3H PLAAT3 SLAMF7 OASL LITAF HLA-DQB1 CD74 MT1F CD8B REEP5 FASLG SUB1 SH3BGRL3 KLRD1 SELPLG HLA-DMA LDHA TMSB10 IFITM2 LAG3 GZMH GIMAP4 UBE2L6 CD99 CLIC1 CD52 APOBEC3G CASP4 PLAAT4 LY6E CD38 ATP5F1E ISG15 GBP5 MX1 SLA2 RABAC1 IFI35 ITM2C KLRK1 SAMD3 HLA-DRB1 PRF1 PSMB9 GBP1 CLEC2B AOAH CXCR3 HLA-DRA CST7 HLA-DPB1 ITGB2 GNLY GZMB HLA-DMB APOBEC3C HCST COTL1 CTSW CD8A CD81 FGFBP2 LGALS1 RPS27 OAS1 ISG20 EOMES C1orf21 IFIT1 TMA7 XAF1 HLA-DQA1 SH2D1A PSME1 HLA-DQA2 NKG7

Column: cd-23-0857_table_s4_suppst4.xlsx-T_B-pT15_B_shared_CXCR6
Genes (99): CFL1 TMSB4X CCDC107 ACTR3 IL4I1 RAC2 LAPTM5 GPSM3 CKLF TNFRSF25 CERK S100A6 CCR6 RORC MSC IL12RB1 TMEM50A CEBPD PLEKHF1 CD82 SH3BGRL3 SASH3 BRK1 GPR25 FKBP1A UCP2 ADA CD6 LGALS3 B2M ASB2 CAP1 YWHAH TMEM167A ITM2B ARHGDIB S100A4 FURIN OSTF1 ARPC1B PBXIP1 CTSB ABRACL CD3E CXCR6 JAML FAM89B GMFG ACTB SMOX CD40LG ARPC2 CD99 ARPC4 EFHD2 SPOCK2 CD3D CD3G ARL6IP5 MYL12A PERP ADAM12 GNA15 LCK KLRB1 MGAT4A IL2RG MYL12B PRR5 PKIG COL5A3 NICOL1 SELENOT GIMAP5 RORA CAPG S100A11 TNFSF12 GIMAP7 IL26 CLIC1 CD52 MAST4 CAPZB CD2 AHR PPARG LPXN MYL6 CTSH RAP1B RBPJ LAIR1 ARPC3 ADAM19 LIMS1 PFN1 SEPTIN1 AQP3

Column: cd-23-0857_table_s4_suppst4.xlsx-T_F1-contaminant
Genes (55): CHRNA1 VWA2 SGMS2 STARD13 SHISA2 SLC28A3 RFPL1 CRISPLD2 MSX2 SYT17 GJD3 ARMC12 LHFPL6 EMX2 OR13A1 CC2D2A HSPA2 JDP2 CPM ADM MASTL NES IGF1 LARGE1 MUC3A SLC9A5 C3orf70 HSPB6 VGF TBC1D12 ZBTB10 DNAJB5 ASS1 LHX6 SLCO5A1 EGLN3 HSD11B1 FNDC9 FCRL5 BHLHE41 SCN3B NFIB PCDHGA7 ZNF695 FZD1 AKAP12 GNG4 SDC1 RUMY2 FAM107B CC2D2B DPF1 MGAT3 TNFAIP2 CCDC80

Column: cd-23-0857_table_s4_suppst4.xlsx-T_F1-pT2_FU1_shared
Genes (99): GINS2 ADISSP SNRPE SET EIF5A SERBP1 MRPL24 HNRNPD PRELID1 TXNDC17 ERH EBNA1BP2 CCT7 RPL22L1 RUVBL2 PPP1R14B RPS17 PPIA NME2 NDUFAB1 CCN1 CCT6A FABP5 RPS2 ACTL8 PA2G4 CCT8 PDCD5 PSMA2 MRPL3 ENO1 FBL PPA1 MRPL15 MRTO4 HOXD1 PAICS PRDX1 BATF3 PHB1 MTHFD1L MIF SNRPD1 TXN TOMM5 PYCR1 SRM IMPDH2 PRMT1 ATP5MC1 UCK2 RPL35 FTCD RPL7 MRPL12 PSMA7 EIF4A1 NHP2 SNRPF PSMA5 CLSTN2 TRAP1 TOMM40 SSBP1 PKM RAN SNRPG STOML2 TPI1 HMGA1 GGCT MRPL4 RPL23 PRDX4 EEF1E1 NPM3 NPM1 MRPS34 NME1 RPL27 RPL37A YBX1 CCT5 RANBP1 LDHB PRDX3 CHCHD2 RPL4 C1QBP NUCLEOLIN CYC1 PGAM1 ATP5MC3 POLD2 CCT2 SLIRP TUFM DCTPP1 TIMM13

Column: cd-23-0857_table_s4_suppst4.xlsx-T_F1-pT3_FU1_shared_Treg
Genes (96): CORO1B GADD45A GK IL2RA CD2 LFNG HLA-A TNFRSF1B TNIP1 CD80 GNG8 IL1R2 ARL6IP5 CUL9 TNFRSF18 UGP2 TBC1D4 IL2RB HLF BATF CCR8 GBP2 CD7 HS3ST3B1 SH3RF2 BIRC3 ZC2HC1A MAST4 FLVCR2 RTKN2 GBP5 DUSP16 PTP4A3 LAIR2 DNPH1 GLRX CTLA4 ACP5 NETO2 CRADD ICOS IGFLR1 ZNF282 CD177 IL21R RAB11FIP1 IKZF2 CD70 HTATIP2 CADM1 NINJ2 TIGIT CTSC GCNT1 HACD1 PMAIP1 SYNGR2 TYMP CARD16 PRDM1 TBC1D8 F5 FOXP3 ENTPD1 IL1R1 CHST7 IKZF4 TNFRSF4 STAM CD4 SPOCK2 CD27 ZBTB38 LY75 ZC3H12D MAF TFRC ATP13A3 MALT1 EBI3 B2M LAYN PIM2 FAS POU2F2 TPP1 PBXIP1 CXCR6 SNX9 FANK1 SAT1 TRAF3 HERPUD1 COL9A2 IL32 LAPTM4B

Column: cd-23-0857_table_s4_suppst4.xlsx-T_F1-contaminant_1
Genes (90): CSF3R TREM1 FCAR RBM47 PLAUR SPI1 TNFAIP2 CD93 SLC1A3 G0S2 TLR4 ANKRD22 AIF1 DSC2 APOBEC3A MS4A7 ZNF521 SIRPA LILRA5 CYBB FFAR2 TBC1D30 PTGS2 SPP1 BCL2A1 RETN COXFA4L3 FCN1 BASP1 LILRB2 IL1RN HCAR2 THBD OSM FCGR3B CD163 IL1A PLEK FCGR2A CXCL8 CSF2RB VCAN ELOVL7 FPR2 HCK CCL8 P2RY13 FTL ACOD1 SOD2 MARCO INHBA MOV10L1 AQP9 KCTD12 SIGLEC1 TMEM52B HCAR3 S100A8 SERPINA1 C5AR1 EREG TNFAIP6 CMTM2 PHACTR1 IL1B DEFB1 IGSF6 SLAMF9 SERPING1 CD300LB KCNJ2 CSF2RA IFITM3 FPR1 CD300E CD14 ADAD2 LILRA1 HK3 CXCL1 MARCKS OLR1 S100A9 SDC2 CST3 CALHM6 IDO1 IFI30 SLC7A7

Column: cd-23-0857_table_s4_suppst4.xlsx-T_F1-contaminant_2
Genes (53): ARC EMID1 CA3 DNMT3B CYGB RAB9B DPEP3 SCT C19orf81 GAB1 HBEGF IGLON5 RASD1 GADD45B SNAI1 NPTX2 TUSC1 DENND5B INSYN2A TFPI MGLL IGFBP7 PRAM1 DNAJC5B ENPP1 PCDH9 FGR MAP2 KBTBD12 BMP2 HTRA3 NEGR1 IER3 KRT83 BATF3 CD300LF SGK1 NRP2 CACHD1 TGM5 IER2 VANGL2 MAS1 HAS1 OBSL1 MTTP CD33 PTGER3 KAZN MAFA NRARP SEZ6L2 BHLHE40

Column: cd-23-0857_table_s4_suppst4.xlsx-T_F1-pT6_FU1_shared_proliferation
Genes (100): NUF2 GPSM2 UBE2C SPTBN1 GTSE1 RUMY2 RAD21 CCNB1 CENPF PIF1 RACGAP1 CENPE KIF23 HMGB3 CKAP5 NEK2 KIF22 CDK1 PIMREG AURKB ARHGAP11A ECT2 REEP4 HMGB2 TUBB4B NCAPG ASPM BUB1 HJURP CKS2 JPT1 MAD2L1 CDC25C NDC80 CDC25B PRC1 PTTG1 MKI67 PLK1 TTK CDCA8 H2AZ2 CDC20 TMPO PRR11 BIRC5 NCAPD2 HMMR UBALD2 KIF20A ARL6IP1 NCAPH KIF4A CCNB2 NUSAP1 KIF14 TUBB MXD3 CCNA2 DLGAP5 KIF2C SGO1 CENPW CALM2 CDKN3 CKAP2L KPNA2 INCENP AURKA DEPDC1 STMN1 CDCA3 CKS1B TUBA1B KIF20B KNL1 DEPDC1B CDCA2 NUCKS1 ANLN TUBA1C HP1BP3 CENPA KIF11 SMC4 CKAP2 PSRC1 SGO2 TROAP FOXM1 CEP55 KIFC1 UBE2S TOP2A KIF18B CIT KNSTRN TPX2 HMGN2 SPAG5

Column: cd-23-0857_table_s4_suppst4.xlsx-T_F1-contaminant_3
Genes (86): PANX2 HSPG2 GPM6A PREX2 FAM124A LAMC1 PILRA PYGL CDH5 GNG11 RAB3C POSTN CSF3R OLFM1 PLA1A A2M TLR4 NCF2 EHD2 S100A8 ST3GAL6 CLEC4D TNFAIP6 FXYD6 RAMP2 FGD5 H2AC11 ADGRG2 RBP7 VWF ARHGAP29 EMP2 SPARCL1 SLCO2A1 RBP5 ADIRF BCAM CLDN5 EBF1 IRAG1 C1QTNF9 SOX18 CCL14 TLL1 CYP1B1 NUAK1 LRMDA S100A9 CNTNAP3B ITGB3 TMC7 BHMT2 SNCG PDE2A CLEC3B SYT15 TPD52L1 FBN1 IGFBP7 SIRPB2 RARB APLNR CNTNAP3C PALMD SHANK3 IL33 MMP2 RGL3 MYRIP RSPO3 GALNT18 SHOX2 NRP1 ACKR1 ZNF608 NALF1 EGFL7 CADPS2 ADGRE3 FPR1 LILRA2 DIPK1B LAMA4 EDN1 RNF217 DIPK2B

Column: cd-23-0857_table_s4_suppst4.xlsx-T_F1-pT8_FU1_shared_innate
Genes (91): TIE1 SERPINE2 KLHL23 CD63 XCL2 KIR2DL4 MGLL KLRC2 GRAMD2B GFRA2 KRT81 GEM UBASH3B KLRC3 ZBTB16 MAPK12 SSBP4 S100A13 AREG PLCG2 SPRY2 CPXM1 ZNF730 ATP8B4 RHOC FCER1G CSF1 CDH17 RIN3 ADGRB3 APOBEC3B MYO1E NCR2 FGR CCNJL FBP1 SH2D1B SOST FUCA1 PAQR5 GZMA LAT2 ADGRG3 CD247 FCRL4 HRNR SCT NCR1 IRF8 C12orf56 KLRF2 CXXC5 TST LRRC25 B3GNT7 DLL1 NR4A1 NR4A2 CD160 PPP1R9A SPECC1 TAL1 MYL9 ADGRG6 PDLIM7 GSTP1 IRF4 JAG1 LAYN ARHGAP6 MGAT3 FGF20 CYP26C1 PCSK6 S1PR3 CD151 CD7 COL23A1 APOC2 CAPG SLFN13 TYROBP TMIGD2 WSCD1 KRT86 SLC16A3 TBXT SLC25A39 ITGAE PRKAR2B ISYNA1
